Source: Rummagene, which extracts columns of genes from supplementary tables. Genes are given as human symbols even where the study used another organism, and not in the table's order.

Genes (39): PTGS2, CXCL3, NDUFA12, GNLY, HSPA1A, IL1B, CCL20, IFIT3, APOBEC3A, G0S2, CXCL1, FOS, EREG, CCL4L2, IL1A, ISG15, MX2, AHNAK, CCL3L1, CMSS1, GZMH, CXCL8, RIGI, DUSP1, TNFSF10, CST7, HLA-DRB1, HERC5, CCL3, CCL4, MX1, IL1RN, IFIT2, NKG7, CD69, RSAD2, TNFAIP6, CXCL2, IFIT1
Column: 41467_2023_44252_MOESM4_ESM.xlsx-Fig_4-Unnamed_35
Caption: Source Data

Genes (40): VCAN, SYTL3, CRIP1, PLEK, BATF, GZMB, RNF213, IFI44L, SLC11A1, MXD1, CCL3, TNFRSF1B, TIMP1, CD69, CCL4L2, IFIT2, CXCL8, CXCL11, TNIP3, ABCA1, CXCL5, MT2A, EZR, VEGFA, LCP1, CXCL1, CMSS1, TNF, LILRB2, CCL8, PTGDS, ZEB2, HIF1A, RGS10, IFNG, SLC16A10, G0S2, CXCL10, NABP1, PTX3
Column: 41467_2023_44252_MOESM4_ESM.xlsx-Fig_4-Unnamed_44
Caption: Source Data

Genes (356): ARAP2, IL7R, LY6E, HLA-A, CD9, TET2, FYN, ST3GAL5, SLA2, RAB27A, RGCC, ATP5PO, HLA-DQB1, CDKN1B, ZFP36L2, AOAH, CST7, GZMB, MICOS10, CXCL2, CMC1, SP100, S100A8, PFDN5, LILRB1, JUND, REL, PTGER4, NFKBIA, LGALS1, PIK3R1, LEF1, CCR7, GZMK, TNFAIP3, BTF3, CD300E, FOXP1, ZFP36, ARHGAP9, RUNX3, MCTP2, CLIC1, PTPRC, IER2, MBP, ITGAL, COX4I1, EIF3E, USP9Y, SP140, RIGI, SAMD9, CSTA, SLC25A37, APOBEC3C, ELOB, OAS1, BTN3A1, SLFN5, AKNA, COMMD6, NDFIP1, PYHIN1, OAS3, DUSP2, EML4, TMA7, SLAMF7, PMEPA1, DOK2, PAK2, DUSP16, SH2D2A, EEF1A1, JADE2, CXCR3, UTY, GZMH, ALOX5AP, BHLHE40, DDX3Y, NIBAN1, NAA50, LHFPL2, GAPDH, HINT1, GGA2, SH3GLB1, CXCL8, DDT, PLP2, PET100, NAIP, LAP3, SLFN13, FCMR, KANSL1, LTB, HLA-DPB1, DRAM1, CD38, AHNAK, TRAT1, PRDX1, BTG2, SESN3, CYFIP2, CCL4, ACSL1, NOG, RAPGEF1, ABHD17A, OASL, SH2D1B, IFI44L, NELL2, HNRNPA1L3, LNPEP, WDFY1, UBE2Z, LCP1, CTSC, GTF3A, MSR1, TNFSF14, TXK, ANXA5, CASP1, FTH1, GNLY, CCL3, IFI16, YWHAQ, ITGA4, NDUFA12, KMO, HNRNPA1, C12orf75, RCAN3, BPTF, HLA-DPA1, SLC43A2, PRF1, EVL, EFHD2, LAT, MYC, SRGN, NFATC2, ITGB8, MYOF, SCARB2, CAMK4, APOBEC3A, APOBEC3G, KLRF1, TIGIT, EPSTI1, BTN3A2, YPEL1, ADAR, SIRAL2, ADGRG1, PPP2R5C, JAK2, LPCAT1, RCSD1, CD58, ETS1, DIAPH1, PBX4, OAS2, DDX6, CXCR6, PPP1R16B, PRR5L, TCF7, PDE4DIP, CMIP, TFEC, RNF213, CYBA, SAMSN1, TESPA1, TBC1D2B, TRIM22, ISG15, XRN1, GNPTAB, SLA, IFI44, RGS10, FASLG, SEPTIN7, CKLF, MSN, BLTP1, CCL5, FMNL1, METRNL, WTAP, TBCD, P2RX4, PIM2, CCL3L1, IL10RA, C1orf21, SFT2D1, PTPN22, PABPC1, PKIA, KLRG1, TLR2, EZR, OST4, NACA, UXT, ANTXR2, FGFBP2, COX6C, CD247, CCL4L2, GZMM, POLR2J3, FCER1G, TGFB1, DYNLT3, CHST12, ZFY, CD55, SH3YL1, CD3D, EIF1AY, TOMM7, NDUFV2, EIF2AK2, RASGEF1B, TMSB10, STAT5B, RACK1, ATP5MG, MXRA7, KLRD1, CTSL, PRKAR1A, CSTB, ARID5B, SAMHD1, ZBTB38, CD63, HAVCR2, IL3RA, SARAF, FCGR3A, AIF1, PID1, KRT10, NPM1, CLEC2B, MORC3, APMAP, CMSS1, H1-4, UBA52, DUSP4, S100A6, TOMM20, SELL, UQCRB, GPRIN3, KLF6, POU2F2, WIPF1, GRK2, SYNE2, BTG1, HLA-DQA2, S100A11, COX7C, NKG7, GPR183, NDUFS5, LSP1, HLA-DQA1, EEF1B2, AQP3, SMDT1, TPT1, ZEB2, PASK, TUBA1B, MXD4, EMP3, C12orf57, IL15, DIP2A, CHML, MX1, EOMES, DDX60L, DFFA, GNG2, ZFYVE28, ACTN1, TXNIP, DUSP6, SWAP70, EEF1G, CD5, SLFN12L, PLCG2, IL32, RBP7, XAF1, MYO1F, LYST, FAU, SPINT2, WARS1, GIMAP7, SAMD9L, BIRC3, IFIH1, OPTN, CDA, SYNE1, IL1B, RESF1, MYH9, PLEK, ATP5F1E, HCST, CCND2, TBC1D12, S1PR5, TREM1, LDHB, SEMA4D, SYTL3, GABARAPL1, CAPN2, POLR2L, HLA-DRB5, SAMD3, RIN2, ADAM10, GIMAP4, TRAPPC10, RNF19A, ADAM8, HIVEP1, IFI6, IFITM3, JUN, SOCS1
Column: 41467_2023_44252_MOESM4_ESM.xlsx-Fig_4-Unnamed_52
Caption: Source Data

Genes (927): LRRC8C, SELENOW, COX6A1, NFAT5, SLA, CCND2, TMEM59, PLEKHA2, GLRX, GTF3A, CAPN2, PALM2AKAP2, TNFRSF1B, KLRC3, RWDD1, TBC1D9, MYO9B, MGLL, CD55, NOP16, NDUFV2, HLA-DRB5, OSTF1, LAG3, PIK3R1, RALGAPA1, TLE4, TPT1, SETX, ADAR, CMTM8, EEF1G, TMSB4X, KLF6, NEU4, UBQLN2, CYTIP, SAMSN1, MMP14, IFI30, UBB, CXCR6, UQCRB, PPP1R14B, ZEB2, PFDN5, SYAP1, IFI44, ELOB, RAPGEF2, CD274, LCP2, TRAT1, PYHIN1, RDX, MATK, CALM1, SMCHD1, NOSIP, EIF3I, RBIS, CD247, APOBEC3C, COXFA4L3, KLRG1, F2R, FBL, CLEC2B, PRDX3, CLIC3, NCOR2, PLEK, EIF1AY, CD96, MAP2K3, EIF3G, HAPLN3, SAMD9, L3MBTL3, F3, CD38, NELL2, G0S2, ATP2B4, AKNA, NDUFB1, CCT2, HNRNPA1, ARL6IP5, PRMT1, HLA-C, ATP2C1, DHRS7, EMP3, HLA-B, SEPTIN6, ADAM19, SH3YL1, NEIL1, TRIM56, BBLN, LNPEP, MARCKSL1, SLC11A2, KLF2, CD14, ODF2L, ITPRIPL2, GSAP, ARAP2, USP9Y, GNAS, ATP13A3, ZNHIT1, ARL5B, COX4I1, HLA-DQA1, NBPF9, INHBA, CORO1A, SNX6, CHD7, DYNC1H1, ABL2, ADAM17, GALM, CLEC2D, TMEM243, PPDPF, TMSB10, PRDX6, DCTN6, RGS1, IRF2, SESN3, GNAI2, FAM53B, GNB4, LSM3, CXCR4, LTB, OGFRL1, C9orf78, MAFF, SRC, HLA-DPA1, ZBTB38, NUB1, SRSF9, EIF3E, AOAH, EIF2S3, HIVEP2, CMIP, TUBA4A, NOB1, GNLY, BACH1, CCL3L1, SH3GLB1, WTAP, MED13L, TRMT112, MAF, NUDC, DDX21, SELL, TAF9, CCT8, DDIT4, ARRB2, SIVA1, ZFP36L2, SELENOH, BLZF1, MBP, PMEPA1, HLA-F, MED13, SPAG9, LYN, NR3C1, ASPH, ACSL1, ARL4C, LRRC75A, CASP1, ARHGAP25, SGPP2, GSTK1, SYNE2, TNFSF10, TMEM106A, TNFSF13B, EEF1D, SH2D2A, RNF213, TUBB4B, TRIR, GBP1, TNFAIP8, LIMD2, PTK2B, PDE4DIP, MYL12B, EEIG2, SLAMF7, NR4A3, ITM2B, RSL1D1, COMMD6, ITGB1, EIF4A1, PSMB10, FAM241A, CXCL2, TIMP1, XAF1, EIF4B, CCSER2, TAF4B, FOXO3, SPSB3, PTGER4, UBC, APOBEC3F, OASL, GNPDA1, CHCHD2, RSAD2, TLN1, RBM8A, EIF4G2, NBN, ATOSA, SGK1, ATP5F1E, NDUFA11, HNRNPA0, RNASEH2B, SEC11A, TJP2, SLFN12L, GCLM, C21orf91, CSTB, GBP5, PTGS2, ITGB8, DDX3Y, NSMAF, H4C3, SPINT2, SAMHD1, TUBA1A, RHOQ, ST3GAL5, MDFIC, CTSL, TNRC6B, S100A4, MYL12A, IFI44L, SSR4, B2M, PRDX1, BCL2L11, CD74, TAF10, TMEM258, COX7B, RUNX1, HGSNAT, STOM, N4BP1, IQGAP2, CACYBP, ANXA5, PRF1, AP2B1, UFC1, CD44, ZEB1, COX5B, TCF7, TSHZ2, UBTD2, RYBP, RNF19A, HERC5, CST3, NDUFB2, USP15, STAG2, EFR3A, PSMB8, ACTG1, CIRBP, ITGAE, WIPF1, SET, FKBP8, UBE2E3, PTPN4, NKG7, YDJC, SKP1, SRSF2, ZNF600, ATP2B1, CCT7, REL, RELA, OTULIN, KIF21A, NIBAN1, INTS10, SUMO2, TOMM40, CGAS, PKM, ACOD1, H3-3A, EEF1B2, LACTB, PTPN22, SLFN13, EIF2A, STK26, MDM2, XRN1, FRMD4B, RNH1, PSTPIP2, DOCK4, APOL6, LSP1, WARS1, EIF3K, EMB, APRT, BTG1, MX2, UQCR11, PF4, IL1B, C12orf57, LGALS1, NCK2, SLC38A2, CHST12, CD58, ANO6, CDC37, PTPRA, FNBP1, MYC, WDR43, MYOF, TAOK1, AQP9, HLA-DPB1, ETS1, B4GALT5, TYROBP, EVL, PCBP2, EMP1, EIF3F, IARS1, GZMK, CEP350, POLR2F, CD9, EIF2AK2, IL6R, FYB1, C1orf21, VAMP8, EPB41L3, MARCKS, PFN1, COX6C, ITGAL, SH2D1A, APOBEC3G, PLP2, PRELID1, TBCD, MT2A, NFATC2, CD37, PPP1R16B, ICAM1, ARL2, LCP1, TAGLN2, APMAP, FASLG, PNPT1, TDRD7, JTB, TRANK1, SOCS3, CD99, EFHD2, LYST, MRTO4, TLE5, ALOX5AP, ABCE1, SF1, CCNL1, BTN3A2, SSB, IFITM2, DTX3L, GPATCH4, C1QBP, NPM1, MTF1, FYN, GUK1, IRAK2, H1-4, CRIP1, SLC25A6, RSL24D1, FAU, DUSP6, CDKN1B, PRR5L, PPBP, SSR2, ACTB, BHLHE40, STAT5B, ANP32B, PPP2R5A, BCAT1, NOP53, PCBP1, NCOA7, CARD16, GNG5, SERF2, IL2RG, HLA-A, ATP5PO, RAN, PELI1, CISH, NDUFB11, NRGN, IRAK3, ATP6V1B2, H2AZ1, FKBP5, ADA, RASGEF1B, EIF3M, RANBP1, PA2G4, C1orf56, EML4, BIRC3, NHP2, TGFB1, DUSP2, NAMPT, SYNGR2, FCMR, TMEM123, AMPD3, NOTCH2, EVI2A, MS4A1, SEPTIN7, SLC75A1, KRTCAP2, PDCD4, UBL5, SIRAL2, RNASEH2C, S100A6, NCS1, TENT5C, PPA1, SRGN, HSPA8, DRAM1, ANAPC16, DMXL2, SLC25A3, RIPK2, SARAF, SETD2, C1GALT1, LBR, ISG20, IL7R, TRABD, CKAP4, CYP1B1, UBXN1, COX14, SNX10, SLC7A5, TNFAIP2, DUSP4, PABPC1, GBP4, SLC25A5, POLR1D, SNU13, OAS2, PTMS, GPR174, PIM3, PARK7, ARHGAP26, FURIN, SLTM, TBX21, BEX4, PSMA7, ARL8B, GPR65, YWHAZ, LSM7, DOK2, LMNA, SCAF11, SH3BGRL3, WDR83OS, RBPJ, RIN2, SLC39A8, POLR2L, HINT1, H3-3B, XIAP, RGS10, MAP4, YBX3, MNDA, OAS1, TLR2, ATP5PD, PSMB9, VPS37B, C12orf75, ETS2, SPATS2L, IER3, LY6E, EIF4E3, CNPY2, ZBP1, BST2, C19orf53, ADAMDEC1, JPT1, CD3E, TXNL4A, CREM, PSME1, EREG, IQGAP1, LDHA, P2RY8, SLC7A11, MZT2B, ATP5F1D, IFIT3, NDFIP1, GPSM3, MZT2A, SPN, AHNAK, CD52, TNIP3, CD79A, HLA-DQB1, LHFPL2, HAGH, HSP90AB1, DCTPP1, IFITM3, TRAPPC1, LDHB, CYBA, DYNLT1, SYTL3, LARS1, JUND, KANK1, CD109, HNRNPH1, PFKFB3, RABAC1, ISG15, ANXA1, ENO1, PDE4B, DUSP5, COPE, PET100, GIMAP1, NME2, P2RX4, NFKB1, TSC22D3, IFIT2, IL32, CCL4L2, ARHGDIB, LILRB1, NDUFAB1, NDUFA6, SPCS1, YPEL3, RAB8B, RNASEK, SNX9, CXCR3, ARFGAP3, BTF3, METRNL, RBM47, GGA2, CSGALNACT2, KDM6B, MXRA7, ATP5MJ, HSPE1, EIF5A, GSTP1, SLC39A10, HLA-DQA2, GAPDH, SOD1, ATP5F1B, SOCS1, PIM2, ACOT13, MAP3K20, PPIA, PASK, ATP5MK, LAPTM5, NFKBIZ, ITGA4, CXCL11, FNDC3A, ZC3HAV1, PITPNC1, HMGN1, NSA2, USP28, BTN3A1, GIMAP5, ZBTB1, TNFAIP6, MMP7, GSTM3, NXT1, HERC1, ACSL4, CIB1, IFIH1, CEP170, SAMD3, TMA7, GBP2, CCRL2, ATXN1, EIF3H, SPTAN1, IPO7, COTL1, NDUFS5, ROMO1, UQCRQ, ATP5MF, PLA2G4A, CD3D, PLAAT3, HP1BP3, C5AR1, ARID5B, SPI1, FTH1, ATP6V0E1, NAA50, ISCU, PHB2, KDSR, RNF19B, RNF7, ARID5A, GZMM, S100A10, STAT1, TOMM7, IDS, EIF3L, RORA, PPP1R15B, MARCHF9, ELL2, PGK1, UBALD2, GFI1, PEBP1, LEF1, GNG2, ERBIN, GZMA, HPCAL1, CST7, IL6, SELENOT, COX7C, KYNU, SUB1, PSMB3, S100A11, EHD1, EEF1A1, ATF7IP, CCL3, PLAAT4, ZNF22, MAP4K4, MIF, CMC1, PAXX, PLSCR1, SH3KBP1, GPX4, PRR13, PRDM1, HMGB1, LEPROTL1, COX5A, ZFY, NOL11, YME1L1, LAT, RAB27A, SOD2, TRIM22, NDUFA3, SPOCK2, ARL6IP4, DNAJC3, SRSF7, NDUFA1, RUNX3, IRF2BP2, MAML2, FGFBP2, DNAJB6, HCST, CD69, CFLAR, MCOLN2, TNFAIP3, PTMA, UBR4, TBCB, CLIC1, UBA52, ZNFX1, ASXL2, PGD, CD2, TRIM25, MACF1, RGCC, HLA-DRB1, EPSTI1, HMGA1, NAP1L1, ALCAM, CMSS1, CDC42SE1, IFITM1, CALM2, KLRD1, OPTN, STAT4, TPI1, PIK3IP1, ADAM10, COXFA4, HERC6, DDX60, FKBP1A, GIMAP4, KCTD12, ATP5ME, CMPK2, NACA, POLD4, YBX1, GPR183, ATP5MG, SYNE1, PIK3AP1, CD226, IFRD2, IFIT5, ZC3H12C, SP140, IKZF1, RACK1, EDF1, P2RX7, TIGIT, CDK6, GIMAP7, POLR1H, MS4A7, CD53, ALKBH7, ATP5MC3, VPS28, PIK3R5, WASHC4, WAS, GLIPR1, CXCL8, CNBP, H2AZ2, ATP5MC2, TANK, CCR7, RAC2, EEF2, TXNRD1, NOTCH2NLC, GABARAP, ANKRD12, MYL6, EOMES, GMFG, GZMH, GZMB, SLA2, ZFYVE16, CCL5, KLRF1, BTN3A3, TWF2, SCARB2, KLRB1, IDO1, ACTN4, IL1R1, TNFRSF18, CTSC, EIF3D, NDUFAF3, FXYD5, EZR, ITM2C, CCNI, PSME2, PTPN1, DRAP1, HAVCR2, GNPTAB, TFEC, MYH9, GABARAPL1, SRM, DDX60L, OST4, APOO, UTY, GCH1, KTN1, MAP3K8, OAZ1, RTRAF, BID, C6orf62, RIGI, MAST4, FNIP2, EPS15, TP53BP2, CFL1, IL1A, TUBA1B, IFI16, TNF, SMG1, CDC42EP3, SLFN5, ADAM8, CD7, EVI2B, MDH1, PTPRC, FABP5, BAZ1A, ILF2, MAPK6, DENND5A, NBPF19, OAS3, LYSMD2, SAMD9L, CCL4, ID2, SKIL, IL15, IFNG, PTPN12, UQCR10, TOMM6, NDUFB8, PSMD7, EIF1AX
Column: 41467_2023_44252_MOESM4_ESM.xlsx-Fig_4-Unnamed_59
Caption: Source Data

Genes (1155): PARK7, DUSP4, ITGAV, USP47, MGST1, SRSF2, RAC1, CD74, TMSB10, TAF10, SUN1, YPEL1, ASXL1, TUBB4B, SSR1, ZNF706, ELOB, IL4I1, RYK, MAFG, AGO2, EPB41, SSR2, CYP2R1, IFIT1, KLRC1, ATP2B1, PLP2, JUNB, B4GALT1, PPP4R3B, CCSER2, HSPD1, VPS37B, CRTAP, EDEM3, HSP90B1, EIF4A2, CMTM7, UQCRB, THBD, TAGAP, BCL2A1, EIF1AY, UPF2, CNPY3, TLE5, SLFN5, ANXA1, MIEN1, CD19, EXOC5, BLOC1S1, STAT3, SUSD3, EIF3M, DUSP2, GATAD2B, LGALS1, APPL1, HIGD2A, PIKFYVE, CPEB4, UBE2D3, SDC2, APOL6, HLA-DRB5, GTF3A, NKTR, HLA-DRB1, PNRC1, CHMP1B, DHX36, FCGR3A, CEBPB, CBFA2T2, KCNJ2, CBLB, CUTA, DNPH1, CD99, ZMYND8, NME1, SEM1, MECP2, MRFAP1, CMSS1, CCRL2, HDDC2, USP18, FNDC3A, SAMD4B, SAMD9L, CMTM8, NOP10, TMSB4X, VSIR, CLEC2D, NCF1, SLC7A11, APOBEC3G, COX6B1, CCND2, HECA, PSME4, AHNAK, NCF4, CCL2, RSAD2, SPPL3, PURA, CCZ1, STAT1, PALM2AKAP2, TRIM22, GEMIN6, BTF3, NOL7, CALM3, SRGN, SET, TTC1, IDH3B, SELL, LAMTOR1, PDE12, PKN1, ATP5IF1, RALBP1, COXFA4L3, DTX3L, ADORA2A, WAC, MDM4, HBS1L, CHMP4B, MAF1, TRMT112, CGGBP1, SECISBP2, SP100, PLPP5, KMT2A, FAM174C, BNIP3L, SETD2, WDFY2, IGBP1, TTC14, APOBEC3C, SHISA5, AIF1, NR4A2, RNF19B, ASPH, CLDND1, SEMA4D, SHOC2, FBXO11, GLUL, AKAP17A, EFHD2, RNF213, FCAR, TNFAIP8, ADGRE5, RAC2, ATOSA, SP110, ATP13A3, EIF2AK2, SLC6A6, CLIC3, PPP4R3A, CLEC7A, NAPA, SHLD2, GCH1, KANSL1, ZNRF2, SCARB2, MTURN, TBC1D12, PSMB9, CCNH, LYN, NCK2, TRIM14, CREBBP, IKZF3, XBP1, PRF1, MCL1, PCSK7, CXCL1, UBE2R2, NBPF19, UBA52, IFNGR1, MYL6, ITPR2, FABP5, HLA-DQA1, GLS, FIS1, ITGAX, UXT, MARCHF7, COPA, SLC44A1, PRDX1, GNG5, NDUFA13, LTB, SLC5A3, THAP11, ZBTB43, COX17, CTSS, MFHAS1, CD48, TNFAIP3, CD96, DDX3Y, PLEKHO1, PDIA3, OAS2, FOXO1, FPR3, MAFB, RGS16, EHD1, ISG15, ARHGEF3, FAU, JPT1, SMIM26, SMCHD1, SLC30A7, PAXBP1, SPINT2, WARS1, IFI35, CNDP2, PSMA6, SQOR, NKG7, AFTPH, RNPS1, FNIP2, PTPN1, PPM1K, CYTH1, MCRIP1, RBBP7, PHACTR2, MBP, SNX20, CMPK2, HSD17B11, MICOS10, JMJD1C, NFE2L2, UFC1, ZNG1E, SYNE2, MON2, ZBTB32, POU2F2, CXCL3, ATXN1, MSC, DLG1, ZNF318, CD3G, TOR3A, WDR46, ZNF165, CD9, NXPH4, TUG1, GIMAP4, RIOK3, RCSD1, CYB5R3, BECN1, GALNT2, CREBZF, EEF1B2, PCBP2, SMAD2, IER5, PDCD6IP, CXCR4, PLEKHA3, LRRC75A, XRN1, DGKA, CLMB, RTP4, MX2, RGCC, IRF2, ARHGAP5, TYMP, JAK2, FBXL20, SRM, GYPC, P2RX7, CD22, CCL3L1, EIF5B, IL7R, FOXP1, ESYT2, TSPYL2, ATP5F1E, EDF1, GPR174, ANKRD22, SEC62, MAP4K4, PEX26, CCDC25, SLC2A6, MICOS13, HIF1A, APOL3, HSH2D, MAP3K8, SLAMF1, CALHM6, IL15, SPG7, SACS, OASL, RGS10, PDCD5, APOL2, NOTCH2NLA, HSPH1, HMOX1, C1orf56, ACSM3, MNDA, DDX60L, GIMAP7, CTSC, IFNAR2, SNX8, GZMK, MARCHF6, POLR1H, TUBB, TXNRD1, DRAM1, SPRING1, EIF3I, N4BP1, SLC38A2, PRNP, GLRX, CRYBG1, CELF2, PDCD4, GZMB, IFI16, KPNA4, METTL26, LITAF, CD109, RB1, TMED5, ARLN, CHCHD1, ITPR1, SPEN, FFAR2, HERC1, CDC50A, TC2N, GAK, TNRC6B, SLC3A2, GATAD2A, NT5C3A, PTPN2, CRBN, TDG, DYNLRB1, ARHGAP26, MARF1, LSP1, NOTCH2NLC, TMOD2, RIPK2, THBS1, NCBP3, DOCK10, DUSP22, ZCCHC7, TRADD, INPP5D, S100A4, PKIA, GPCPD1, MYO1G, NDUFB7, SARAF, LPXN, PRKCB, CSF3R, TMEM258, EPM2AIP1, FAM219B, YBX3, MYL12A, UBR5, CLN8, SLC25A37, LPIN2, GALNT1, NUCKS1, C19orf53, HMGCS1, NUP214, ZMIZ1, TMEM165, CHD1, BASP1, MT2A, HLA-DQB1, FAS, SCAMP3, KRTCAP2, RABEP1, GPATCH2L, HEBP2, DUSP1, SLC43A2, JUND, SNX10, DAB2, RWDD1, EML4, CDC42SE1, CNIH1, ZFP36, PHKG1, PFDN5, PPIP5K2, UQCRH, C5AR2, NR4A1, DNAJC21, GFUS, POLR2A, TLR4, ILF2, MS4A1, NAMPT, HAGH, HLA-DMA, TIMP1, PASK, PLEK, LRRFIP1, SP140, FOXO3, EBNA1BP2, SPAG9, CFLAR, FAM107B, GZMM, ATF5, LCORL, EEF1G, HAT1, C12orf75, ATF3, ASAH1, YIPF4, CAMK4, CCL4L2, APOBEC3A, WASF2, CD83, NMRK1, ARID1A, LUC7L, ZEB2, EIF3D, INSIG1, GADD45B, ZNF770, CD6, TENT5A, ACAP2, AHCTF1, COPS9, GRN, ARIH2, TAGLN2, GZMH, COXFA4, HLA-C, SMC4, BID, KLRC2, DCK, ARID5B, NUB1, TSPO, PDE3B, SERINC1, PPP1R15A, RNF130, RANBP2, GGA2, FCER1G, GPBP1, NFKB2, NFAT5, PRDX5, DDX17, NFKBIE, NMT2, TRIP12, VAMP2, NFKBIA, SSB, OAZ1, LAMTOR4, RBMX, ACOT13, RER1, BLOC1S6, SKI, TMA7, ZNF791, CD79B, GZMA, BIRC6, RGS1, H2AC20, GIMAP2, NAP1L4, VEZF1, AGO3, NFKBID, SYMPK, SRSF3, UQCR10, MFSD12, ETFB, MARCKSL1, S100A11, TXN, BICDL1, CTR9, ATM, PRELID1, OST4, GCHFR, DNAAF1, HECTD1, CCL20, NSD1, CD69, ACOD1, FBXO6, TOP1, SLC11A1, C1orf122, HERC6, VIM, VCAN, BRAF, COX8A, ELOF1, TNIP2, IQGAP1, IL10RA, SHFL, TGM2, ST3GAL1, SOS1, IRS2, AHR, MVP, IFI30, ASH1L, LARS1, SETX, STAG1, ETNK1, MX1, TMEM273, COX6C, SPART, RBMS1, CORO1A, NDUFA12, TMED2, DNAJA1, ANXA2R, ARL4C, HAPLN3, SERINC3, NDUFA2, CHML, SGK1, RSL1D1, SSBP2, PABPC1, G0S2, SLC75A1, MNAT1, SEPTIN6, ITM2A, EIF5, PSMB3, POLD4, PEA15, RGL1, TPT1, ZNF217, ANP32B, ZNF600, ILF3, HLA-F, NDUFA11, LENG9, TMEM120B, CXCL11, NDUFAF8, TRIM25, DGKE, SLC25A5, LAT, GBP2, PNISR, MYD88, CDC37, YPEL3, ANKLE2, XCL2, CTSH, COX5A, LYZ, LAP3, ARHGAP15, ZNF331, COX7C, N4BP2L2, UBE2L6, MZT2A, FEZ1, SOCS3, CXCL10, NBDY, ZNHIT3, B3GNT7, SDF4, LILRB2, CCL7, RUNX1, PLSCR1, UBXN7, OCIAD2, DDHD1, NUP62, TNFSF10, CARD16, CHD2, SF3B1, LCP1, MANBA, RNF10, KLRC3, NPIPB5, UQCR11, BOD1L1, MAP2K2, EIF3K, UBE2D1, ARL6IP5, HSPB1, HCST, EVI2B, MYO1F, GPR183, RESF1, ECHS1, PAM, SORL1, OAS3, PAK1, ENO1, ATOX1, HNRNPU, IDO1, P2RX4, UBALD2, TSC22D3, FOS, CSKMT, LDHB, TET2, LDHA, PTPRC, TTC39C, MORC3, NUFIP2, STK4, PLAC8, FCRL3, IL32, PBX4, TYROBP, ZKSCAN1, YPEL5, SQSTM1, NACA, ZBTB7A, TGFB1, MARK3, CTSB, MATK, CKAP2, TYW3, LY6E, DCTN3, TPST1, SOS2, COBLL1, IER3, AFF4, AIP, CHMP5, PPIL2, IFIT2, LUZP1, DDX46, IL1B, ST3GAL5, SNX2, FOSB, PSMB10, C5AR1, CCL4, CTSL, ADAR, CD8A, FCRL5, KDM6B, HSPA9, ZFYVE16, ZFAND2A, GBP1, MGRN1, SIRAL2, TCL1A, RB1CC1, PYURF, IFIT5, IFI44L, KLF9, HNRNPUL1, PNPT1, IFITM3, ZNF267, ATP5ME, SEC11C, PSMA2, SZRD1, CD44, VAV3, PNPLA8, PLCG2, RUNX3, INTS10, IL3RA, ALOX5AP, RNF168, RNF149, CCNT2, PWP1, EXOSC9, TLE4, IFI6, VAMP5, TRIM5, ZBTB10, CMPK1, LUC7L3, PHB1, ZCCHC2, YWHAQ, IFT20, JUN, SNX9, PDE4B, PSME1, LGALS9, GMFG, ADA, SMDT1, IRF9, FIBP, NDUFS4, EXOSC1, CCT8, SLC2A3, ITSN2, APRT, TRAF1, FOXN3, IRF7, ACTG1, ZFP36L1, METRNL, RASSF3, MZT2B, CLK1, RIGI, IFI44, HELZ2, LILRB1, SFPQ, THAP5, CNP, CASP10, B4GALT5, NOTCH2, PSMB8, ACTB, PEBP1, OAS1, PML, S100A6, SLX9, BTN3A2, PDXDC1, OGA, FCRL1, IL1RN, PCNX1, IL1A, CDK6, TNIP1, CCL5, UNC93B1, SLC16A6, TMEM245, MAP3K12, GSTP1, ITGB2, TUBA1B, IFIH1, PHACTR1, S1PR4, SOD2, IDS, CYP1B1, POLR2I, RBCK1, COMMD6, ATP1A1, RNASEK, LAIR1, NME2, TRAT1, NMI, POLR2J3, ST8SIA4, EIF2S3, SAMSN1, ANTXR2, CCR5, POLR3GL, CEBPG, NDUFC2, PRKAR1A, SHMT2, SOCS1, FTH1, ANKRD44, UBXN11, PAXX, PTGER4, TRANK1, COPZ1, STX3, RORA, RBX1, MSR1, MBNL2, SLC25A6, GBP4, CDKN1A, IFITM1, RASGEF1B, COTL1, PGAM1, LRRN3, ACSL1, PPM1B, TRIR, ATP5PD, MYADM, GADD45GIP1, IFIT3, NOP53, TNFAIP6, LPAR6, PELI1, CDA, EIF3E, RTCB, MTSS1, GNLY, SAT1, DYNLT1, CAPNS1, PPIB, KIAA0040, DDX60, BRWD1, SLAMF7, FNBP1, STXBP2, ARL6IP1, BTG1, TBC1D7, NUMB, BTG2, MED13, CSGALNACT2, RLF, CBX3, SSR4, CPD, NR2C1, NEU1, SKP1, HSPA5, S100A9, CD37, TOP2B, COX7A2L, HSP90AA1, NFKB1, MS4A7, PSME2, PIGP, JCHAIN, ANXA11, TRIM8, ATP5MC2, PSMD8, METTL9, IRF4, NEMF, HLA-DPA1, DENND1B, SVIL, KLF6, IFITM2, CPNE1, SLA, ZNF207, GPAT3, CDK13, RAB3IP, NDUFB2, LYST, NUP98, XAF1, LBR, CD55, ATP5F1D, RALA, ZMYM2, PILRA, CELF1, ADD1, KLF2, ZC3H7A, PPP1R14B, EPSTI1, BPTF, TNFRSF13B, NPEPPS, PABPN1, ETFA, EID1, CD93, EDEM1, IAH1, IL6R, APLP2, NOTCH1, SMG1, MMP7, CD47, SPTBN1, PEAK1, C12orf57, CD38, CCL3, PSMB7, MSN, LMNA, INTS6, SLC38A1, PMPCB, CNST, STK24, ISG20, CANX, CRIP1, SAMHD1, FLOT2, ZBTB25, CXCL8, ENTPD4, H4C3, TERF2, NEIL1, NBN, UBE2S, BMP2K, RNASEH2C, SYNC, SLC7A6, TES, PBXIP1, ETV7, DRAP1, ZNF506, PSAP, GABARAPL1, TOMM6, TTC17, BLNK, TPM4, TOMM7, CCR7, KANK1, SEPTIN2, RAMP1, CXCL2, STT3B, PHF1, GLIPR1, PSMA4, TUT7, CHCHD10, ATP5MG, AQP3, PHF6, DNAJB1, BZW1, USP3, OPTN, MIF, CCDC85B, LSM7, ERBIN, COQ10B, RNMT, GSDMD, OTULIN, RBM27, PTMA, TAOK1, DNAJB9, HERC4, HSPA1A, KLHL24, LYSMD2, CD52, C1orf21, SNRK, MALT1, DDX6, TKT, ARHGAP45, ZMYM6, PLAAT4, BCL7C, RAP2B, HNRNPA1, SERF2, ACP5, HMGN2, CYBA, ITCH, NDUFS6, DEK, GCLM, ATP5PF, SAMD9, EIF2AK3, KLF7, FNIP1, NDUFB8, DUSP5, STAT2, GLUD1, DDOST, PCMTD2, CALM1, BACH1, MAP3K2, BCLAF1, TNFSF13B, EIF3G, RXRA, RAB8A, ITGB8, RACK1, TNFSF14, BST2, ELP2, PHLDA1, PDS5A, BAG1, NDFIP1, NDRG1, CCDC50, RIN2, CLEC5A, ANKRD28, EIF3F, MAL, RNASET2, RASSF2, CAMK1D, ADAM8, RNF125, GPRIN3, HERC5, HLA-DRA, RBM5, PSMB4, FAM133B, CSTB, COA5, POLR2H, ANKRD11, EREG, NINJ1
Column: 41467_2023_44252_MOESM4_ESM.xlsx-Fig_5-Unnamed_16
Caption: Source Data

Genes (1420): SF3B1, CELF1, IDI1, EIF3G, APOL3, PEX26, PSENEN, LMO4, NUB1, ATP5MF, LILRB3, SLC2A3, R3HDM4, RHOG, LAT, EAF2, TUBA1B, BLOC1S1, NEXN, DHX58, HERC1, PTPRC, TMEM243, ANKHD1, UQCR11, STRAP, TENT5A, ATP5PF, TXN, GLG1, PDE4DIP, ACOT13, KLHL36, APOBEC3C, DDIT4, TNIP2, MBNL1, TUBA4A, FAM107B, DYNLT1, OXA1L, FYB1, CCNI, NIBAN1, IVNS1ABP, PPDPF, NDUFV2, EEF1A1, COX7A2L, MYL12A, GZMH, VAMP5, CLDND1, IL1RN, HMGA1, PRR13, TARBP1, CHPT1, SPCS1, AHNAK, TAF4B, CD79A, SSR4, LGALS9, RGS10, DAD1, DGUOK, GEN1, SRGN, KRT10, ESD, JCHAIN, FEZ1, LAP3, NDUFB8, COX7A2, FEM1A, DENND11, CD99, PNRC1, BLOC1S6, CALM1, CHMP2A, IL32, SPART, TUT4, SMAD7, COMMD6, CD37, P2RX7, STK4, EEF1G, DDX3Y, TRAPPC3, POLR2F, ZNF706, HDAC9, PRDM1, ATF5, TNRC6B, CDC40, SUMO1, RSL24D1, TMBIM6, PKM, GNAS, MCL1, EIF3D, PSMD6, ACP1, GBP2, PHYKPL, SRSF6, TTC19, FKBP5, NDFIP1, UPP1, JMY, SERINC1, ISG20, CCT4, RSAD2, RAN, LPIN2, TTC3, JMJD1C, MANBA, IFITM3, HNRNPL, MORF4L1, RUNX3, LACTB, IFNGR1, CNDP2, ZNF708, BICDL1, OGT, NDUFB4, TTC17, PID1, RALA, HLA-B, TSPYL2, LRBA, UBL5, XRCC6, PIM2, ICAM1, KDM6B, SOD2, NDUFB3, ATP5MC2, PSMC5, SELL, SNX8, HSPA9, SDHD, GNG2, ADNP, CCPG1, NEURL3, SZT2, PPM1G, GOLGA4, PBXIP1, OTUD4, ATP5F1D, MS4A7, STRBP, IDO1, CCT7, LILRB4, GUK1, H4C3, SVBP, CHTOP, NOP58, KAT6A, RAMP1, MOB4, CREM, SLC25A6, TWF2, IL15, RNASEH2C, B2M, TOMM6, CXCL3, MTSS1, LITAF, PTP4A2, CST7, ATP5F1E, PSIP1, IFI6, URGCP, POLR2E, SSU72, NPC2, VDAC3, MYL12B, IL6ST, GNB4, P2RY14, PAXX, NDUFAF3, CKS1B, COX5B, TAF1D, TUBB4B, EIF4A1, PTTG1IP, FNIP2, PPP6C, SFPQ, WARS1, KMT2C, PTGES3, GNLY, NEIL1, CIAO2B, SLTM, TMEM248, ECE1, CLEC2D, SGK1, FAU, ITGB8, ARHGEF1, ATP1A1, APOBEC3G, EVL, G0S2, MIF, UQCC2, SET, IL10RA, SAT1, RANBP2, DUSP2, ALKBH7, LSP1, ORAI2, BATF3, SELENOW, C14orf119, MAF, PHB2, PBX4, CD53, TUFM, DRAM1, MAF1, XAF1, FBXW5, TOMM22, RBBP6, EPSTI1, EDEM1, BRAF, IFITM2, SLFN5, SNX3, HSPA5, TMSB10, FMNL1, HERC4, SDF2L1, NDUFB2, FADS3, PTX3, ISG15, LEPROTL1, EID1, POLR2K, WDR33, IKZF3, ETV6, P2RY10, DNAJB1, CSTA, PTMA, CXCL5, HNRNPR, IRAK4, ATP5ME, RNF19A, RAP1B, CCL20, APOO, HSPB1, ANKRD12, SARAF, PPP1R2, ATF7IP, SAMSN1, ATXN1, RACK1, CDK13, RBM8A, PRKAR1A, RBIS, PTGER2, ATP5F1C, EPM2AIP1, VAMP8, IKZF1, NME1, IL27, S1PR4, CDC42SE2, LILRB1, TYROBP, VAV3, AP2B1, CCDC85B, SPI1, RNF19B, PPIG, UQCRB, PSMB3, PRMT1, UFC1, BATF, FOXP1, ARF5, CNST, AKNA, ATP6V0E1, CTSW, TBCA, CBX3, RAC2, RUBCNL, COX14, FOSB, CCR7, ANAPC11, NOL7, HIGD2A, PPP1CC, SLC30A7, BIRC6, ZFAND2A, PITPNC1, NDUFS6, CD7, PSME4, TXNL4A, FCGR2A, EVI2A, CD3E, MCUB, HIF1A, PKIA, C5AR1, HSD17B11, PFN1, EDF1, SOD1, ATP5F1B, TMEM160, CD24, FBL, TTC39C, APLP2, DEK, HMGN2, IL1B, ATP1B3, HDGF, TNFSF14, CHCHD5, TSHZ2, SLC5A3, MARCHF6, PSME2, TNFAIP2, RAB31, KMT2A, DDX24, ACSL4, CD274, ANXA2R, IRF8, MED17, PFDN5, STAT2, LDHA, DNPH1, GBP4, C9orf78, RABGAP1L, KLRC1, CD79B, MAP3K8, GZMK, NME2, COX8A, PRNP, XRN1, IFI27, ASH1L, PEBP1, BCL2L14, OSM, IK, GZMM, DYNLRB1, USP3, GNA13, UBE2F, FTH1, NBN, C1QBP, EP300, CGGBP1, SERBP1, SRSF10, NCF1, SIVA1, PPP1CB, TRIM21, TMSB4X, IGSF6, GZMB, UQCRQ, SERF2, FXYD5, PSMB10, PSMB7, RNF41, AIF1, POLD4, RNF213, SAMD9L, NUCLEOLIN, UBE2D2, DLG1, PLP2, CYC1, CACYBP, NFKBID, SELENOH, LIMK2, NDUFB7, IRF7, P2RX4, LMBRD1, RTP4, ENY2, ACOD1, CMC1, TCF4, CTSZ, EZR, KTN1, S100A9, TRAT1, SURF4, CEMIP2, CIRBP, AIM2, HSPD1, HLA-DRB5, TSTD1, SYNGR2, PMEPA1, ERO1B, EFTUD2, FYN, H2AZ1, NCOR2, BANF1, SDC2, VPS28, VPS13A, RBBP7, CALM2, RBMX, LAMTOR1, HERC5, BCL2A1, ARID5A, RGS2, KLF4, NIFK, RIPK2, CD247, PPP2CA, TXNIP, MAL, CD96, EFHD2, SPATS2L, GIMAP5, HNRNPAB, CDK17, CANX, DDX60L, PARK7, IRF2, DRAP1, SEM1, SPINT2, HCST, GSDMD, SMIM26, TRADD, YBX1, ACTB, USP18, VCAN, WAC, SCARB2, SRSF7, TRIP12, NASP, CD93, SFXN1, HSPA1B, TM9SF3, LGALS3BP, TPI1, ILF2, MDM4, SLA, ANXA1, CPD, MZT2B, IFITM1, BANK1, CYRIA, RANBP1, DUSP1, XCL1, NFAT5, MSN, DHRS7, DDX54, IFI30, H2AZ2, VIM, ADAM8, HELB, GLO1, C1orf56, ETV7, GPATCH8, GFM1, TYW5, PSMB5, NDUFA7, SNRNP70, RBCK1, GSTP1, KCTD12, SSH2, NRGN, VCP, ZBTB10, BRD4, EIF3M, TNFSF10, ATP6V0C, CNIH1, SOCS3, EWSR1, TSPO, NOSIP, NMT1, FAS, CDK2AP2, MMADHC, MLF2, NDUFB10, FAM174C, GPCPD1, NIPBL, CHCHD10, CD48, TNFRSF18, RNF181, PPP1R15A, TMED10, TNFSF13B, KIAA0232, FAM241A, ARFGAP3, ACTG1, HNRNPA1, SELENOT, IFI35, CKB, RWDD1, KPNA2, HSPE1, PSMD8, F8A1, HLA-DQA1, ATP2B1, PPIA, SEC62, RIT1, DUSP4, NOP10, HLA-DRB1, RHBDF2, MAP4K4, ZNRF2, CXCL10, SMG1, POLR2L, TMEM140, AP1B1, IFI44, IPO7, BAX, CUTA, BTF3, COPS9, ATP5MC3, MAP7D1, MAFG, H1-10, PHPT1, SUGP2, SEC61B, LMNA, ISCU, SF3B4, CCL3L1, CORO1A, EEF1D, SAR1A, CHCHD2, NPM1, IFIH1, NCOA7, CSNK2B, EIF3H, CLK1, ESYT2, CASP4, IRF1, COX5A, CCL3, SNX10, PGAP1, PSMA1, CCZ1, CAMK4, GPRIN3, INTS6, TMED2, IL10, GNG5, CCDC88C, MGST1, LSM7, ETHE1, TOMM7, C19orf53, PLIN2, SREK1IP1, INTS10, EIF5A, SLC25A3, VPS37B, COXFA4L3, TRMT112, SEMA7A, PFDN2, NCF2, HMGN1, PQBP1, FCN1, BBLN, ATP5PO, ORAI1, CRIP1, GOLGB1, PCBP1, MIDEAS, MYOF, EIF3E, PPP2R5C, MBD4, ELOB, HAGH, RMND5A, GMFG, SUB1, ARMCX3, PSAP, NDUFB1, ATP5MC1, SEC11A, CSF3, PDCD4, ELL2, SH3BP5, MYL6, COBLL1, TGFBR3, PHF1, GYPC, JUN, LRRC75A, CNPY2, FIS1, REV3L, IER3, CFL2, CNBP, NUDC, SLC7A11, ENO1, CTSC, YPEL3, HNRNPA0, IL19, APRT, KHDRBS1, MAFF, CHST12, SLC15A4, C2orf68, SNX9, KIAA0040, POLR2J3, NICOL1, CMTM8, TAF10, ZCCHC8, PSMB9, PCSK7, HSBP1, CCL4L2, TCF7, CCNH, IL7R, SELENOF, UBQLN2, UBE2E3, MBNL2, ARF6, RNF7, TMEM245, OTUB1, MZT2A, CSTB, MS4A1, ORMDL1, HNRNPH3, CD2, IER2, NDUFB6, CCT3, CRY1, JTB, EIF4A2, TRIM22, OGFRL1, PNISR, ADA, TMEM165, CCT5, GABARAPL2, SUPT4H1, TKT, FOXO1, PAIP2, AHR, CCSER2, UBE2V1, HSP90AB1, KLRB1, TET2, HLA-DQA2, CBLB, TUBA1A, ZC3HAV1, GBP5, TRIM14, DDX39B, DDX18, SP110, PDCD6IP, CCT8, PGK1, CCL4, IDS, FFAR2, MAGOH, GBP1, CALM3, FAAP20, CAND1, SS18L2, UBTD2, LRRFIP1, DNAJB11, PLAC8, ANKRD22, CD69, IARS1, FNBP1, CALR, NUP98, UBR5, CDS2, CHD1, UBA2, MICOS13, MMP7, GLIPR1, SF3B5, SYMPK, NHP2, CD6, ZBTB43, VPS13D, SDHB, CCL5, SLC75A1, ARLN, PYURF, HSPH1, COX6C, YPEL2, TMEM259, GHITM, OGA, HIVEP2, EIF3L, RFTN1, GIMAP7, NDUFA5, ICOS, TRNAU1AP, RALGAPA1, ABHD17A, STK17B, SNU13, MARCKSL1, IL36G, IL1R1, SAP18, HNRNPH1, ARID1B, ITK, PABPC1, NEDD8, CARD16, REEP5, GNL3, PTMS, TNIK, HNRNPU, PILRA, NDUFA13, GLUD1, CXCL11, ERH, TGFB1, ENSA, CTSH, NCS1, GJB2, RBX1, MALT1, SH3YL1, HLA-A, POLR1H, AGO2, CDK6, ERBIN, MNDA, SYNE2, PSME1, SNX6, DBI, CFB, ASXL1, CCT6A, HLA-DPA1, CSK, ST13, TNFAIP6, ZNHIT1, BSG, UQCRC1, TMA7, WIPF1, ST8SIA4, ATP5MG, CALHM6, NAP1L1, EIF4B, HAX1, HNRNPF, PLEK, ITM2B, CAMTA1, LRRC8C, MTLN, UBA6, FKBP1A, WIPI2, COX7C, COX7B, FBXO6, ITM2C, CD226, PF4, NHLRC3, YPEL5, ANAPC16, TIAL1, JAK2, B4GALT5, GPR183, ARL6IP4, GRK5, NDUFAB1, HMGB1, IGBP1, STAT1, NBDY, RABAC1, IFI44L, LIMD2, PALM2AKAP2, UCP2, CYCS, RIPOR2, CD44, NDUFC1, OSTC, ZFP36, IL2RA, GAPDH, SDF2, SELENOK, AKR1C3, PFDN6, DNAAF1, LAMTOR4, GLRX, BLZF1, GSTO1, CYBA, TIFA, ARHGEF3, INSIG1, HLA-DPB1, DDT, BATF2, EBI3, PET100, LAG3, YBX3, AGO3, UBR4, HMBOX1, ATP5MK, HINT1, COA6, POLR2J, NDUFA11, NCBP2, PAM, GCLM, RGCC, NFKBIA, HCLS1, NFKB2, PCBP2, CCL7, EEF2, SEC61G, H2AC20, SRSF2, CHMP1B, RNASET2, CHD2, TOMM20, LSM6, LPXN, TYMP, SSB, NDUFC2, COXFA4, CCT2, CD52, TMEM256, PSTPIP2, ZKSCAN1, WAS, EIF3B, COTL1, NSA2, ATP5MJ, PIP5K1A, CD80, BCAS2, PRDX6, ETFB, RFC1, CLEC2B, FHIT, APOBEC3A, CD14, SPOCK2, SPSB3, SIRAL2, STAT3, CCDC12, HSP90B1, GAK, HSPA1A, MYADM, CXCL9, STIP1, THEMIS, ARFGEF1, WDR83OS, SEPTIN7, B4GALT1, DDX46, PMAIP1, FKBP8, SERINC3, BIRC3, TRAF3IP3, NDE1, LGALS8, HELZ2, GIMAP8, CXCL1, COX16, ATP5PD, TPM4, TNFRSF13B, SF1, MKNK2, DEFB1, NAP1L4, UXT, ZNF587, PHF11, ABCE1, RBM5, TCEA1, PRDX5, IRF2BP2, GIMAP4, UBE2L6, BCLAF1, FOS, NDUFA2, CMTR2, SKP1, CDC26, PHLDB2, CSDE1, SYPL1, JPT1, ARID5B, GADD45B, AP2S1, PSMB8, RAB11FIP1, ATP5F1A, CDC42SE1, HSPA8, STK17A, CIB1, TSPAN33, ALOX5AP, EVI2B, MAN2A1, FABP5, ANXA11, C9orf72, ZFP36L2, SEC11C, GPSM3, FBXO11, SEPTIN6, UBE2L3, UQCRC2, HMOX1, RNPS1, UBE2A, ARHGDIB, BPTF, SLCO3A1, EXOSC9, ARL5B, SOS2, UBALD2, CD3D, PTGER4, DENND4A, ERN1, H2AC19, LDHB, LILRB2, CRK, CCDC59, MAPK1, VAPA, NDUFS5, SUPT16H, RESF1, LSM3, PNN, TNFRSF1B, PNPLA2, ATP5IF1, ZNF267, KLF2, POLE4, HAPLN3, NKG7, PCNX1, CREBZF, TRAF1, IL4I1, EIF2S3, CD8A, SSR2, PLCG2, S100A10, ARL6IP5, EIF3K, ATP6V1F, ANTXR2, CTNNB1, IL2RG, LYN, NDUFA3, CCL2, YWHAH, KLRD1, HLA-DQB1, NCK2, HIPK2, NDUFA6, CRYBG1, MGLL, MYC, PRKAR2A, DSE, TRMT10C, COX17, RIGI, RAP1A, STAT4, STMN1, EIF3I, PIN1, PSMC4, NAA20, TALDO1, ATR, MICOS10, SMDT1, S100A11, ZC3H7A, ROMO1, UNKL, TRIR, CCL8, COA4, SLAMF7, WASF2, RARA, USP7, STT3B, CXCR4, TUBB, SLC38A1, MMP14, TOP1, LY6E, TNFRSF4, PRKCB, CD70, BCL2, KLF6, KLF13, TRIM13, NFKB1, RRAS2, ANKLE2, NPIPB5, CD58, CD3G, RGL1, PCED1B, CYTH1, CXCL8, GTF3A, TNF, NLRC5, ANP32B, MDH1, DIP2B, ITPR1, YWHAQ, CCND2, POLR1D, DNAJC15, GADD45GIP1, UQCRH, INHBA, EIF2AK3, UQCR10, MAGED2, EEF1B2, ANKRD44, XBP1, ATM, NECTIN2, NT5C3A, IFIT2, LAPTM4A, DDX39A, RHOF, COX4I1, SLC25A5, ATF4, SDCBP, NKTR, ADD3, RALY, ATP5PB, BST2, CWC15, ETS1, TAGLN2, SLC43A2, ETNK1, ZNF207, ITGAV, POMP, CKS2, APOL6, ABLIM1, CMPK2, NFE2L2, TMEM59, SUMO2, NUCKS1, UPF2, APOL2, APOL1, GPBP1, AP2M1, NACA, NINJ1, ZFP36L1, PPP1R14B, UNC93B1, PRF1, UBC, IL6, SRSF9, PLSCR1, OCIAD1, CXCL2, ACTN4, ZNRD2, GSTK1, HNRNPK, TOMM5, RNH1, CBFB, TNFAIP3, MX1, TSC22D3, RNPEPL1, VMP1, EREG, CMSS1, YIPF6, RGS1, IQGAP2, LMAN2, PSMA5, EIF5B, CD55, COX6B1, TMEM258, S100A6, METRNL, GLS, EIF1B, CGAS, ADAMDEC1, BAZ2A, EXOSC6, TTPAL, IL15RA, GLIPR2, AURKAIP1, KANSL1, OCIAD2, RBM42, USP47, GZMA, TRAPPC1, LTB, SYF2, ZNF331, SOCS1, COX6A1, C12orf57, ST3GAL1, NDUFA1, PLAAT4, OPTN, VAMP2, PDIA3, RELA, LAPTM5, BACH1, PHKB, EDN1, MSRB1, RAPGEF2, CYTIP, CDC37, ITSN2, CRIP2, FCHSD2, DDX5, CD9, ARL4C, CMTM7, UBA52, RSL1D1, NDUFA12, RTRAF, NOP53, TUBA1C, TLE5, RNASEK, UBE2S, PDCD5, SQSTM1, CMPK1, MGAT4A, PA2G4, TMEM131L, LYST, IFNG, DDX6, EIF1AY, PDCD6, ITCH, RNF167, IGFLR1, NOL11, SLC3A2, TPT1, CCRL2, DYNC1I2, JUND, DEGS1, ZSWIM6, LAMTOR5, TNIP3, LBH, RNASEH2B, MBP, NEU4, RTN3, ITGAE, RIN2, IFIT3, PRDX1, SLC31A2, OST4, RORA, MT2A, TRIM28, PDXDC1, HNRNPDL, RNF149, KRTCAP2, HLA-F, FUBP1, MXD1, EIF3F, HLA-DRA, MYO9B, LGALS1, CXorf38, RGS19, NDUFB11, TRABD, PIKFYVE, GALNT2, ADK, MX2, CD74, PRELID1, DNAJC7, EIF2S2, TTC14, UBXN1, CD38, TSC2, PABPN1, PPBP, KLHL5
Column: 41467_2023_44252_MOESM4_ESM.xlsx-Fig_5-Unnamed_24
Caption: Source Data

Paper: PMC10761850 (part 2 of 3)
